Paper: PMC8020671
Gene lists read by software from the paper's tables and supplementary files (Rummagene). Names were converted to human gene symbols, whatever the organism studied; row order is not kept.

Column: pnas.2026132118.sd04.xlsx-iteration-K2; pnas.2026132118.sd04.xlsx-iterationLim-K2
Genes (13): KRT15, KRT3, KRT4, KRT20, KRT17, KRT19, KRT16, KRT5, KRT14, KRT18, KRT10, KRT7, KRT9

Column: pnas.2026132118.sd03.xlsx-iteration-K2; pnas.2026132118.sd03.xlsx-iterationLim-K2
Genes (11): KRT16, KRT7, KRT3, KRT18, KRT10, KRT14, KRT15, KRT9, KRT5, KRT4, KRT17

Column: pnas.2026132118.sd02.xlsx-iteration-K2
Genes (8): KRT15, KRT9, KRT10, KRT5, KRT14, KRT3, KRT4, KRT7

Column: pnas.2026132118.sd09.xlsx-iterations-K2
Genes (6): KRT4, KRT10, KRT7, KRT9, KRT3, KRT5
